Paper: PMC9528005
Source: Rummagene, which extracts columns of genes from supplementary tables. Genes are given as human symbols even where the study used another organism, and not in the table's order.

Column: sj-xlsx-2-iji-10.1177_03946320221129134.xlsx-CC-geneID
Caption: Supplemental Material - Network pharmacology and bioinformatics analyses identify the intersection genes and mechanism of Huang Bai for recurrent aphthous stomatitis  Click here for additional data file
Genes (13): PIK3CG COL3A1 PLAT TNF NOS2 SELE FOS SERPINE1 XDH PTGS2 VCAM1 ICAM1 IL6

Column: sj-xlsx-1-iji-10.1177_03946320221129134.xlsx-Sheet1-p_0_05_logFC_1
Genes (549): LAIR2 HSPA6 INHBA GK WNK4 AIM2 S100A7 KRT24 TCL1A COMP TIPE2 TLR7 CLEC10A VCAM1 HLA-DPA1 IPCEF1 CTSW KBTBD8 HLA-C CCL4 TCN2 C2CD4A MVP ANGPTL2 SIGLEC1 GCH1 OR51E1 CD177 DRAM1 MRGPRF DAB2 SLC6A12 APOLD1 KLRC3 TMEM63C FCN1 DUSP6 GSTA3 LY96 OASL SYNPO2L MYO1G CCR7 COL4A1 CYTIP RUBCNL IFNG RAB37 SLC2A3 TDRD9 ZNFX1 LILRA1 PTGFR STOM COL3A1 MT1M PLAT SLC41A2 C9orf152 ARPC1B ADA FAM167B SLC16A1 IL10 GBP1 ALOX12B ZC3H12D GLRX GZMB GNLY IFI35 HCLS1 MARCKSL1 LAMP3 PTGER2 IRF8 APELA ERP27 PIK3CG FMNL1 GPR183 HCST ADAMDEC1 CALB2 SAMD9L ATP8B4 S1PR1 SLC6A1 ELOVL4 MS4A14 PTGS2 DDX60 TLR1 BCL2A1 CMTM2 CHI3L1 IL12RB2 RTP4 HRH1 DOCK10 P2RY6 EGR3 PLEKHO1 RNASE6 CD86 PDE3B ITGAL GRK3 MYO1B STX11 DTX3L ADAP2 PCDH17 FABP4 VENTX NCF4 NLRC5 HCK CD14 HENMT1 GBP4 CSF2RB KLRF1 LAPTM5 DOCK11 CD74 SLC51A PIK3AP1 HLA-DMB MMP3 APOL1 LUM LCK THBS2 CTSL SLC7A11 VNN2 CCL19 GLDC SERPINA1 KRT31 CEBPD ADGRL4 IFITM1 FCGR3B CEACAM7 PIK3R3 PI15 CYP24A1 FSTL1 LILRB5 CD248 TLR2 C16orf54 PROK2 FBXO6 CXCL6 IRF7 GK3 AKR1B10 TIGIT GIMAP4 CLIC2 MS4A1 PDZRN4 SNX10 LAP3 ZBED2 HSD11B1 TNFAIP3 GPR18 ICOS SASH3 PCSK1 CSF2RA ZBP1 TAP1 SLC7A7 TFEC ITGB2 AADACL2 AADAT UCP2 KLF10 GPR65 TMEM170B C1R CTSK HLA-DRA ADA2 TOX2 SFRP4 C1S COL15A1 CRISP2 STAT5A APOL6 IGSF6 CFP SOAT1 VEGFC SRGN IFIT1 CYP27C1 EVA1C CASP7 CYP2F1 APOBEC3B CALHM6 RAC2 XAF1 SERPING1 SOCS3 GBGT1 IFIT3 CCL20 SLC6A14 CRTAM CR1 IL7R TNF IL2RG LCP2 FLG CD163 GPR84 SERPINI1 FPR1 GRAMD1A CRISP3 CST7 CCL18 PSMB9 IL15 IFIH1 TNFAIP6 LYN GBP5 GLIS3 AEBP1 CD72 MARCO SELENOM CFI CCR1 CMPK2 FOS CTSS PATL2 IL1B SAMHD1 BTK MNDA CSF3 VSIG4 GPR171 CD48 TIMP1 RIPOR2 BIRC3 C1QC ITGA4 LILRA6 SEMA5B SELL OCA2 KMO CDH3 NCF2 NLRC4 PARP14 HLA-B CTSC RGS19 PXDN SECTM1 ACOT9 MMP12 LRRC32 C5AR1 CXCL10 HLA-G MRC1 MS4A6A CYP1B1 CMKLR1 RHOH ACSL5 NNMT SIT1 PARP9 CD27 HLA-DMA IL33 VGLL3 HERC5 ITGAM LYPD1 RNF166 LIPG CITED1 SLC43A2 FBN1 TCIM HVCN1 IL21R SLA TPK1 CFAP20DC SLFN12 PLAUR PLA2G2A MYO1F GPR137B STAT1 GBP2 ADAMTS1 RARRES1 CHST11 RGS1 BST2 PTPRC XDH IL18R1 KLHL6 CPVL GREM1 TNFSF10 CCN2 NLRC3 MMD LGALS1 COL4A2 AOAH STK17B CCL8 SH2D3C STING1 TNFRSF18 GCA CHI3L2 CD93 CLEC4C P2RY8 C1orf162 LILRB2 SLC26A9 HAS2 RNASE2 ZEB2 DSC1 TXK LGALS2 ADAM12 SELP IFI6 IGFL1 MCOLN2 IL36G LOXL1 HHEX SLFN5 CLEC2B CD3D BICC1 ENTPD1 PLA1A LIF COL5A2 IL10RA PLAAT4 FAM222A SIRPB2 FGL2 CSF3R BCL6 STAP1 PYHIN1 LILRB1 FAP EPSTI1 ACSL4 IFIT5 TMEM45A CXCL11 FLT3 IFI27 CCL7 CD38 SAMSN1 GZMA SPP1 TMEM71 DYSF OAS2 CTTNBP2 IFITM2 UPK2 RIGI LILRA3 SDK1 IGFBP4 RASSF2 LHFPL2 TRIM22 TWIST2 KLK6 LOC100507221 CD274 CXCL5 CCR6 EMILIN1 FPR3 C12orf75 GIMAP2 TYROBP ISG20 STEAP4 IL6 COL1A2 EVI2A GALNT15 ISG15 CD163L1 IDO2 C1QA LILRA5 CCL2 IFI44 ALOX15B PARP12 MS4A7 SERPINH1 SERPINE1 DOK2 CD1D VCAN CPXM1 CXCL9 HSD17B2 PSMB10 GPR15LG IRF1 THEMIS2 TNFSF13B FYB1 SOD3 TMEM176A SELE SOSTDC1 LYZ CD300LF C3 CXCL8 CCN1 DHX58 BTN3A3 SOD2 CXCR4 NID2 RAB31 ACOD1 SLAMF8 MMP10 ICAM1 CXorf65 COL6A3 OAS1 OSCAR LTF ITK CAVIN3 MX1 RASGRP1 JCHAIN CD69 C1QB CORO1A IL24 MS4A4A SULF1 FZD2 PLA2G7 MRGPRX3 WIPF1 EGR2 CXCL13 GPRIN3 FKBP10 RGL1 MUC4 IL4I1 PDZK1IP1 RSAD2 THY1 GMFG TEX29 APOL3 SLC22A4 IFITM3 BATF2 TNFRSF1B CLU SIAH3 JAML KRT16 CCN5 CTHRC1 RBM20 FAM20A PDE4B WARS1 IGFLR1 LRG1 EID3 GBP3 UBE2L6 IFI44L TREM1 FCRL3 NCKAP1L TMC8 IL18RAP MMP1 CD3G IFIT2 RGS18 SMAP2 TYMP TLR8 ZAP70 CXCL1 MPEG1 THEMIS NOS2 PTX3 RASD1 COTL1 ST8SIA4 FCER1G SLC16A4 MSRB1 CD83 ENPP2 TAGAP CD52 TGFBI CFB GLIPR1

Column: sj-xlsx-1-iji-10.1177_03946320221129134.xlsx-Sheet1-up-regulated
Genes (510): LAMP3 STING1 ICAM1 TNFAIP3 ZAP70 SLC51A MS4A1 DUSP6 CXorf65 CD93 PIK3CG SIGLEC1 VENTX ALOX15B GPR15LG EPSTI1 LIF PTX3 NLRC4 CFI C5AR1 CTSL CD52 ITK ACSL5 MRGPRX3 MYO1F EMILIN1 RNF166 PLA2G7 LILRB2 CYP27C1 COL3A1 CLEC2B BST2 APOL1 IL36G ICOS LYN TMC8 BTN3A3 IL7R LRRC32 CST7 EVI2A IGFBP4 BICC1 JCHAIN SLC43A2 ITGAM COL4A1 LIPG SOD2 ENPP2 GPR65 CSF3 SELP IFITM1 FABP4 STAT1 IRF8 ITGB2 CXCL9 CTSW CYP24A1 S1PR1 LCP2 MPEG1 HERC5 FBN1 STAP1 LYPD1 CXCR4 GLIS3 CFP SOAT1 GZMB KLHL6 C16orf54 IGFLR1 LY96 TNF LILRA5 HLA-C IFIT3 TNFAIP6 SIRPB2 CCN5 MARCKSL1 GPR18 COL4A2 BATF2 LAPTM5 OASL TRIM22 ZC3H12D DAB2 EGR2 TMEM45A TYMP RNASE2 IFI35 PDE3B GCH1 RASD1 ADAP2 KMO SLC2A3 TMEM176A HSD11B1 HLA-G CD69 CD27 TMEM71 ALOX12B GNLY LAP3 LUM NCF4 PDZK1IP1 NLRC3 LAIR2 GPR84 SELENOM SAMHD1 HCK PARP14 CEBPD NCKAP1L SIT1 TLR8 FYB1 NCF2 IFIH1 ENTPD1 APOLD1 CHST11 MMP1 HLA-DPA1 MMP3 MARCO SELL SPP1 VEGFC CEACAM7 MT1M DDX60 LCK CXCL8 LRG1 MS4A6A PLAAT4 FCER1G RIGI BCL2A1 PLEKHO1 FKBP10 CMKLR1 UCP2 SULF1 COL15A1 IL12RB2 CCL19 GREM1 HLA-DRA MMD PARP9 C2CD4A COL5A2 SERPINA1 TIPE2 CD177 CXCL10 C1orf162 FSTL1 SMAP2 LGALS1 KRT16 GBP1 CSF2RA CCL18 ADA2 CITED1 SLC7A11 BTK SLFN12 RUBCNL C1QC SLC7A7 LILRA3 HCLS1 STAT5A ARPC1B C1QA AEBP1 CCL7 UBE2L6 RGS18 STOM GIMAP4 XDH PIK3R3 PSMB10 IL4I1 TREM1 STX11 TLR7 FAM20A FMNL1 CXCL11 COTL1 TMEM170B ADA CDH3 SLA ADAMTS1 TNFSF10 THEMIS CSF3R TAP1 CMPK2 CD1D SLC6A1 MRC1 SLC6A12 SAMSN1 GCA MS4A14 TGFBI CHI3L2 ISG20 CASP7 OAS1 COMP HVCN1 DOCK10 GPR137B TLR1 HAS2 NID2 THBS2 MMP10 GLRX WIPF1 TWIST2 LILRA6 SLC26A9 IL18R1 CLEC10A AKR1B10 IFIT5 ISG15 CCN2 TAGAP CD38 TDRD9 CXCL13 RAC2 KBTBD8 SAMD9L APELA CMTM2 C12orf75 IDO2 CD83 PCDH17 FCRL3 SOCS3 C1R CD3D RNASE6 OAS2 SLFN5 LILRB5 TNFRSF1B SERPING1 THY1 S100A7 CXCL6 ANGPTL2 RGS1 RASGRP1 RARRES1 CRTAM GBP3 LHFPL2 SLC16A1 CD3G ACOT9 CD163L1 APOL6 RIPOR2 IL33 TCN2 PXDN PARP12 TCIM BCL6 SFRP4 IL21R IPCEF1 P2RY6 ZNFX1 IFITM3 SELE RSAD2 APOL3 PCSK1 MYO1G HHEX CYP1B1 GIMAP2 PI15 CCR1 CCN1 OR51E1 CD300LF OSCAR GK3 FZD2 CD248 RTP4 ADGRL4 TOX2 SERPINH1 MVP IL24 CTHRC1 VGLL3 RGL1 STEAP4 FCGR3B ADAMDEC1 GALNT15 GBP5 MX1 TCL1A ST8SIA4 VSIG4 TXK EVA1C FLT3 CCL2 GRK3 LGALS2 GPR183 IRF7 IL15 HCST IL6 NOS2 ADAM12 FAM222A VCAM1 FPR1 TNFRSF18 C1QB NLRC5 CLU FCN1 CPVL CALHM6 SLC6A14 KRT24 XAF1 FGL2 LOXL1 PDE4B FAM167B SERPINI1 HLA-DMB CCL8 PSMB9 HENMT1 PTGFR RGS19 IGSF6 PLAT GLDC FBXO6 CPXM1 RHOH CLIC2 EID3 RASSF2 CD72 PYHIN1 CD163 THEMIS2 SLC22A4 SDK1 GMFG PTGER2 FPR3 STK17B DTX3L MS4A4A NNMT ACOD1 IL18RAP GBGT1 CD14 IFIT1 SERPINE1 PLA2G2A SEMA5B GK TFEC IFI44 IL10RA TNFSF13B COL6A3 P2RY8 ITGA4 RAB31 DOK2 PIK3AP1 GPRIN3 KLK6 CYTIP CSF2RB CXCL5 SOD3 LYZ SNX10 SLAMF8 ATP8B4 CCL4 MRGPRF WARS1 C1S ZEB2 LILRB1 CCR6 MUC4 IL10 CD86 JAML SECTM1 LILRA1 SH2D3C GPR171 CTSS HRH1 DYSF CAVIN3 TIMP1 IL2RG MNDA BIRC3 GZMA TYROBP HSPA6 GLIPR1 MMP12 AOAH TLR2 AIM2 GBP2 IFI6 CCR7 COL1A2 HLA-B GRAMD1A DRAM1 VNN2 CD48 CLEC4C CD274 FAP IFI44L CFB ZBP1 SASH3 PTPRC IFI27 CTSK KLRF1 KLF10 CTSC SRGN C3 TPK1 DHX58 MYO1B MS4A7 PATL2 VCAN IFITM2 RAB37 CD74 MSRB1 IFIT2 HLA-DMA TEX29 PLA1A ACSL4 IRF1 KLRC3 MCOLN2 PLAUR TIGIT SLC16A4 SLC41A2 GBP4 HSD17B2 CR1 DOCK11 CORO1A ITGAL

Column: sj-xlsx-1-iji-10.1177_03946320221129134.xlsx-Sheet1-down-regulated
Genes (39): RBM20 CTTNBP2 KRT31 TMEM63C OCA2 FOS CXCL1 CALB2 CFAP20DC FLG CCL20 IL1B PDZRN4 AADAT GSTA3 SYNPO2L APOBEC3B CRISP3 ZBED2 SIAH3 CHI3L1 LOC100507221 UPK2 ELOVL4 LTF IFNG CRISP2 ERP27 CYP2F1 DSC1 C9orf152 PROK2 PTGS2 WNK4 INHBA SOSTDC1 IGFL1 AADACL2 EGR3

Column: sj-xlsx-1-iji-10.1177_03946320221129134.xlsx-Sheet1-merge_of_up-regulated
Genes (23): ICAM1 HAS2 CYP1B1 MMP3 CXCL11 TNF MMP1 PLAT XDH CCL2 NOS2 SERPINE1 IRF1 STAT1 CXCL8 VCAM1 IL10 PIK3CG CXCL10 COL3A1 SELE IL6 SPP1
